Paper: PMC9089222
Source: Rummagene, which extracts columns of genes from supplementary tables. Genes are given as human symbols even where the study used another organism, and not in the table's order.

Column: CAM4-11-2020-s014.xlsx-Sheet1-Supplementary_Table_9_DEGs_were_screened_between_high_and_low_expression_groups_of_MSR1_in_the_CGGAseq1_cohort
Caption: (Table S8), 594 DEGs (524 upregulated and 70 downregulated) in the CGGAseq1 cohort (Table **S9**)  Table S9  Click here for additional data file
Genes (542): ERBIN, ABCC8, JPH3, CSTA, IGFBP5, KLHDC8A, HRH3, TMEM176B, LRP3, ANXA1, LAPTM5, ELK3, ACTR3, GEM, COL3A1, JUNB, COLEC12, LCP2, MMP9, CP, ZFP36L1, CERS2, CASP1, ATF3, CD52, ITGB4, CD9, CARD16, ITGB2, FABP5, ABCC3, SERPING1, RUNX1, IL18, SLC7A7, S100A3, WEE1, TRH, CRISPLD1, SOD2, GNG12, PLAT, COL6A2, FN1, LTF, FCGR2B, APOL4, EMP1, GBP3, PDLIM1, FBLIM1, JUN, UCP2, PROS1, STEAP3, LILRB4, GALNT9, WLS, SYK, FGF1, CRB2, TMBIM1, NNMT, SOCS6, SERPINA1, LYZ, DENND2D, SPOCD1, HLA-DPA1, HBQ1, CASP4, DDR2, IGFBP7, TMT1B, CYBA, CAPN5, ITGAV, MYOF, CD14, GBP2, SOX10, SQOR, ADAM28, GPR34, TNNT2, GYPC, C1QC, S1PR3, CPQ, APOBEC3G, HLA-DRB1, TGFBR1, SELENOP, GLRX, YBX3, FOSL2, LDHA, TMED10, BGN, FAM111A, PDPN, SCIN, F13A1, SOD3, HLA-DMA, BTN3A2, S100A11, NRGN, DCTD, ICAM1, CCN1, ITGB1, KCNJ4, FSTL1, PRSS23, APOC2, CD163, CCN2, H4C3, CD53, MYLK, GIMAP4, GPR65, C1QTNF4, CEBPA, CD74, F3, VIM, FAM20A, TEAD4, TGFBR3L, PTPRC, SPRY1, IQGAP2, TNFAIP3, SP100, SNX10, COL1A1, ALOX5AP, CLIC4, MYL12A, LILRB1, LITAF, RECQL, CYBB, FPR1, FUCA2, DUSP1, C1QA, VCAM1, THEMIS2, FGL2, CD44, ALOX5, OLR1, C2, PACSIN1, HAVCR2, LTBR, FAM181A, SOCS3, CAST, OSMR, TCIM, STAT1, PLOD2, LPAR6, TAGLN2, KIAA0040, AP1S2, ASAH1, CDK2, COL4A2, SERPINE1, CAP1, IL10RA, HLA-DQB1, SPRY2, CXCR4, CPLX2, PLEK, UBXN4, CLEC7A, CXCL16, RPS6KA1, NRP1, TGIF1, MSR1, CD164, IRF1, C1QB, FTL, SLC31A2, RAC2, PDLIM3, HLA-B, FYB1, LHFPL6, CTSC, TLN1, RCAN1, LIMS1, CALY, ECM2, FCGR1A, SASH3, HLA-DPB1, CD4, TNNT1, RDH10, SWAP70, TMSB4X, IGFBP3, CLDN11, ANO6, OLFML3, CCL4, RAB32, C1R, CNN3, CEBPD, HSPB6, SALL1, TRIM22, MATN2, CD93, FBLN5, ADAM9, DYNC1LI2, TYMP, CSF1R, LCP1, PLAAT4, TUBA1C, CD48, HSPG2, OLFML2B, LY96, SPI1, GADD45A, CHI3L2, NMI, LAPTM4A, NPC2, ARPC5, TLR2, FOS, SRSF11, GDF15, C3AR1, IRF8, FCER1G, ACTL6B, CYBRD1, LOXL2, MYD88, CLIC1, RBMS1, FCGR2C, MRC2, RNF135, ITPRID2, VCL, SVOP, SLC25A48, COL27A1, HCK, HLA-C, SH3GLB1, TRAM1, TIMP1, CALU, CTSS, LIMK2, SIGLEC10, VAMP8, CAPZA1, ASIC4, SLC16A3, CALD1, S100A9, AEBP1, PLEKHA4, ITGAX, ACSL1, RGS16, CYTL1, EGR2, BCAP29, TYROBP, DAB2, BCL2A1, PYGL, CX3CR1, MYH9, LY86, C1RL, PSMB9, FCGR2A, LHFPL2, CIITA, PLAUR, EFEMP1, S100A10, GATM, TGFBI, MAN1C1, TMEM176A, TM4SF1, SULF1, BAG3, H4C1, APLN, RNASE6, PARP9, CCK, APLNR, HLA-DOA, ITGA5, S100A4, MSN, SLC1A5, LAT2, IQGAP1, CA2, CD99, RGS10, CRYZ, HMOX1, C3, NAMPT, EIF4E, HCLS1, FLNC, CFI, SYNM, SLC11A1, TMEM35B, ELF1, ZFP36, DRAM2, SMC4, CHGA, APBB1IP, ARHGDIB, SHD, PHYHIP, SERPINH1, CABP1, LGALS1, MGST1, TNC, GDAP1L1, RASL10A, HES5, ARHGDIG, NSG2, UBD, RAP1A, SYN1, CTSZ, HMGB2, GPNMB, MFSD1, CAV1, ADORA3, CD58, SNCB, EHD4, S100A6, CMTM6, OSTF1, CAV2, SDCBP, CCL5, TMED5, MTMR11, IFI16, RUNDC3A, KANK2, TIGAR, CCR1, GIMAP2, HLA-DMB, STXBP3, RBBP4, CREG1, TNFRSF1A, IFITM1, TREM2, HSPA1B, PLVAP, CAVIN1, ARPC1B, RNF19A, SLC16A1, CD37, LAMC1, COL1A2, SREK1, C5AR1, CAPG, GBP1, PALLD, CD68, KLF6, HAMP, LAMP2, CARMIL2, CTSB, NCF4, MNDA, IFI30, EPCIP, INPP5D, VEGFA, SAT1, FCGBP, MT-ND4L, MGP, EMILIN2, SERPINA3, IGSF6, ST8SIA3, STAT3, ACTA2, TGFB2, C4A, NCKAP1L, LAP3, DOK3, SRPX2, NLRC5, PLP2, TFPI, PLS3, MAOB, VSIG4, CDH11, COL4A1, EGR1, MS4A4A, GRIN1, FCGR3A, ENPP2, LUM, RB1, ANXA5, PLPPR3, ZNF436, EMP3, TLR1, APOBEC3C, P2RY12, MT-ATP8, ACTN1, FERMT3, SRGN, MCUB, MCAM, TNFRSF12A, CYFIP1, PLSCR1, ADAP2, SCP2, SLC2A5, CHI3L1, LGALS3, GABRD, CTHRC1, SRRM1, NECAB2, RAB13, NPL, MMP14, LIPA, PARVG, HLA-DQA1, PLAU, SLC40A1, CD86, HPCA, PMP2, BTN2A2, SAMSN1, CPM, SPP1, PFKFB3, ANXA2, EVI2B, GPR37, RGS1, ADA2, FAM114A1, NGFR, GNG5, IFITM3, WWTR1, IFITM2, CSF3R, IGFBP2, TMEM255A, NABP1, H4C2, AIF1, CPVL, IFNGR1, DOCK2, LSM14A, C4B, LYN, ARHGAP30, SFRP4, RNASE2, OAS1, ATOH8, MS4A6A, FPR3, SMAD1, PLXDC2, IFI44L, MS4A7, MT-ND6, CCL2, LGALS9, B2M, C1S, TGFBR2, IL13RA1, S100A8, DGCR6, IQSEC3, SERPINB1, DUSP6, CYTH4, LAIR1, HMGN4, HLA-DRA, LMO2, ZFP36L2, HSPA6, BHLHE41

Column: CAM4-11-2020-s016.xlsx-Sheet1-Supplementary_Table_10_DEGs_were_screened_between_high_and_low_expression_groups_of_MSR1_in_the_CGGAseq2_cohort
Caption: S9, and 653 DEGs (444 upregulated and 209 downregulated) in the CGGAseq2 cohort (Table **S10**)  Table S10  Click here for additional data file
Genes (610): CPLX2, PTPRC, RTN1, IGFBP2, PDZD4, RAPGEF4, PLAU, PTPRT, CKMT1B, FLNA, AGTRAP, TEAD4, IFITM3, IFI30, HLA-DMB, PVALB, EPCIP, TMEM130, HCST, PARP9, CD44, VSNL1, S100A4, HGF, LRRC25, APOC1, NRXN1, LPAR6, FGL2, DGCR6, C1S, LOX, EMILIN1, PCSK2, S100A11, IGSF6, STAB1, SLC37A2, HLA-DOA, INA, FBP1, IQGAP2, PDPN, CLCF1, SQOR, COL1A2, FAM20A, RIPPLY2, SULF1, ICAM1, OSMR, CDH18, IQSEC3, HCLS1, GPR17, TM4SF1, CD14, BACE2, LILRB1, SLIT1, CSTA, FBLL1, RUNX1, OLR1, SLC47A2, UCP2, ABCC8, EMP1, CELF5, HLA-DRB1, GDF15, INPP5D, ST8SIA3, C5AR1, CCN1, PLPPR3, RGS7, ITGB4, FPR1, FCGR2C, SLC7A7, GNG3, LOXL2, DLL3, CHRM1, MAPK8IP2, CELF4, CACNG2, PSD, CPVL, HMOX1, TNR, ADAP2, CD58, PRKCG, GJB6, CD68, PRSS23, HLA-A, LAIR1, THEMIS2, CASP1, MMP9, SNCG, PACSIN1, NCKAP1L, VIM, GNG12, GEM, FTL, STX1B, VSTM2A, TREM1, MAOB, PDE2A, LRRN4CL, CAMK2A, S100A9, NAMPT, TUBA1C, SLC16A3, EEF1A2, SAPCD2, PLAUR, ABI3, SHD, ATCAY, CRB2, PTX3, S100A3, DIRAS3, CABP1, FCGR1A, GABBR1, SERPINA1, PLEKHA4, TGIF1, CD74, TTC9B, SLC2A5, SNCB, SV2B, SERPING1, HAVCR2, STEAP3, DLGAP3, ACTN1, SULT4A1, IFI16, RPH3A, PHYHIP, TRIM67, CSPG5, TYROBP, SPI1, GPR65, BTK, MSR1, GBP2, SAMSN1, ANKRD22, ALOX5, ANXA2, SLA, MILR1, MAP3K7CL, KCNIP2, TIMP1, ASIC4, FOXJ1, HLA-DRA, HPCA, MS4A4A, PSMB9, RAB3C, OLFM1, TAGLN3, MAN1C1, KCNC2, S100A8, APOL4, CLEC7A, LYZ, CLIC4, PTGS1, IFI44, NDRG2, EGR2, SCRT1, LCP1, APLN, TYMP, ATP1A3, AGAP2, HLA-F, FAM181A, SCIN, NIBAN1, UBE2QL1, PDLIM4, LTF, DPYD, SNAP91, NEFM, FLNC, CD99, AEBP1, CHRNB2, RNASET2, TMSB4X, FBLN5, GRIA2, RIMS2, MS4A7, C1QC, GABRG2, HSPB6, TNFAIP2, CIITA, IFI6, LINGO1, SLC1A5, CD52, MVP, ELFN2, HPCAL4, GAPT, GPSM3, CDK5R1, EVI2B, MPPED1, CD300A, APOBEC3C, CLEC5A, NEU4, ISG15, BCL2A1, F3, S1PR3, PGAM2, TLR2, MS4A6A, SCG3, IFI44L, PLSCR1, LY86, GADD45A, LILRB4, CYTH4, AIF1, RASL10A, TNC, CASP4, IL32, GFAP, NRGN, TNNT1, TGFBI, MMP14, SERPINA5, HRH3, FERMT3, DDN, JPH4, APLNR, LHFPL2, COL4A2, CAV1, GABRA3, SYT1, TRIP6, CHGB, LCP2, NSG2, LAMC1, ADM, C1R, CNN3, OAS2, CD48, RTN4R, FCER1G, NPTX1, HLA-DPB1, HSPB1, GBP1, HLA-DPA1, ELAVL2, ZDHHC22, SLC6A17, RAB32, GYPC, PYCARD, FYB1, SHISAL1, MRC2, HLA-DMA, CCR1, SRPX2, SLAMF8, FOS, SRRM3, ATP2B2, IGFBP7, CAPG, SERPINH1, EMILIN2, GABRD, LGALS1, RDH10, HLA-DQA1, DEPP1, CYBB, HSPA6, MYOF, CP, TREM2, CIMAP3, SFRP2, ITGAX, C1orf162, WWTR1, TFPI, LAPTM5, SP100, CNTFR, FSTL1, ARPC1B, C1QA, ATF3, RNASE6, NCF4, LGALS9, TMEM151B, S100A6, TMEM100, CALY, GADD45B, SYN2, PCOLCE, CD33, CLEC18B, CD86, SLC8A2, TUBB6, SERPINB1, CD93, MCUB, LGALS3, CARD16, ANXA1, FXYD5, OLFML2B, SVOP, COL5A2, EMP3, COL1A1, COL3A1, SYT4, MGP, C3, DOK3, CD37, TLR1, C4B, SNAP25, TNFRSF1B, EGR1, RBFOX3, SCIMP, NALF1, GPNMB, MOXD1, A2M, FAM20C, ECM2, GLIPR1, COL4A1, DENND2D, OAS1, LYN, TRIM22, TMEM176B, SOD2, CEBPD, APOC2, ETNPPL, PLXDC2, CPLX1, CLEC2B, B2M, CD163, FN1, SIGLEC9, C1QB, CDK5R2, GABRG1, SLC17A7, PDLIM1, GDAP1L1, CFI, SLC11A1, RUNDC3A, IGFBP5, POSTN, IL10RA, CAMSAP3, SMOC1, C4A, TMEM179, ENHO, UNC13A, CHI3L1, LAT2, FPR3, TNFRSF1A, F13A1, LY96, GABRB3, RAB3A, MNDA, HCK, PLAAT4, IQGAP1, SOX8, ITGB2, MMD2, CKMT1A, FBXL16, CRYM, NTSR2, SYN1, CA10, BST2, PTPN6, SLC1A2, GRIN1, HLA-B, CXCL10, CTSS, SHISA7, SASH3, EPSTI1, GABRA5, TLCD3B, UBD, RCOR2, TMT1B, NPNT, FAM163B, PRLHR, SAMD9L, BRSK2, KIF5A, S100A10, KCNIP3, RIMS1, JPH3, SYNM, SERPINE1, VCAM1, MATN2, SPOCD1, IRF1, EFEMP1, CA3, CUX2, CCL2, NMI, ALOX5AP, NCF1, APBB1IP, APOBEC3G, RBMS1, SLN, KLRC2, FXYD7, SHANK1, ALDOC, ADGRA1, C3AR1, ZFP36, CTSC, CHI3L2, RNASE2, SLC15A3, C1RL, ST14, CAMKV, NEFL, ACBD7, ABCC3, ADA2, NPC2, CFD, GNAL, PLAT, SHANK2, ACSL6, KIAA0040, ARPP21, CYBA, SYP, TAGLN2, ANO6, RFTN1, C2, L1CAM, PLP2, CLIC1, ARHGDIG, PLEK, PARVG, P3H2, VAMP8, CREG2, LST1, TCIM, COL5A1, SFRP4, CCK, TNFSF13B, HAMP, CDH22, UNC5A, DUSP26, TMEM176A, PYGL, ATOH8, SSTR2, SRGN, SLC1A6, FILIP1L, CHRNA4, VSIG4, MYL12A, RGS1, CAVIN1, ACTL6B, FABP5, CALHM6, VIPR2, APOL1, TCIRG1, ADORA3, CD4, CPNE5, STMN2, FCGR3A, FCGR2B, IL13RA2, RGS16, MSN, RAC2, FCGR2A, CRTAC1, ARHGDIB, UNC93B1, ATP6V1G2, CELF3, CIMAP1B, CTSZ, SMIM43, RBM47, GABRA1, RNF135, CXCR4, PLPPR1, SPP1, COL6A2, CHGA, FCGBP, LUM, HLA-DQB1, CCL5, LOXL1, DLGAP1, KCNJ11, SLITRK1, HLA-DRB5, SOCS3, CBLN2, VEGFA, CD53, SAA1, C1QTNF4, SEZ6L, SYT13, OLFML3, SPTBN2, NNMT, MUC1, GBP3, PPP2R2C, FAM187A, CASKIN1, TGFB2, TNFRSF12A, MYT1L, GNG5, CD84, JUN, JUNB, SCN3B, SERPINA3, RGR, YBX3, NRSN1, COLEC12, IL18

Column: CAM4-11-2020-s007.xlsx-Sheet1-Supplementary_Table_8_DEGs_were_screened_between_high_and_low_expression_groups_of_MSR1_in_the_TCGA_cohort
Caption: we obtained 311 DEGs (214 upregulated and 97 downregulated) in the TCGA cohort (Table **S8**)  Table S8  Click here for additional data file
Genes (303): CAV1, LILRB4, FYB1, SLN, ANKRD22, UNC5A, UCP2, C5AR1, RNASE6, CAMKV, ABCC8, SERPINE1, CPLX2, SOD2, CLIC1, SCIN, PTPRN, HLA-DOA, SFRP4, LYZ, STX1B, JPH4, ZFP36, TMIGD3, PYGL, PACSIN1, C3AR1, PRKCG, GABRG2, FXYD7, SLC8A2, EMP1, RGS1, CEBPA, ANXA1, FERMT3, LGALS9, PSD, SAMSN1, C1QC, LAT2, SEZ6L2, FCGR1A, CXCL10, GPR183, AEBP1, HCST, SLC12A5, GRIN1, TYROBP, SNCB, MSN, BST2, TAGLN2, PDE2A, APOL4, FBXL16, SASH3, OLFML2B, MYT1L, FCGR2A, HLA-DRB5, C3, ARHGDIG, HLA-DPA1, CP, GABRA1, GABRD, TREM2, C1QA, C4B, TGFB2, C1R, FPR3, COL4A2, SYN1, SYP, GPR34, CHGA, SLC2A5, CCN1, PTPRC, SPOCD1, HLA-DQB1, CD4, RAB3C, CXCR4, NSG2, PHYHIP, PLEKHA4, SLC6A17, LY86, CD53, C1QB, CD14, TCIM, ARPC1B, S100A6, NPTX1, AQP1, HMOX1, SIGLEC10, TLR2, ABI3, GEM, PTAFR, MGP, RGS10, CYBB, CYBA, ECM2, KCNIP2, CTSZ, S100A4, S100A9, RUNDC3A, CCK, AIF1, GNG12, S100A11, CDK5R2, GPNMB, MSR1, CAPG, FOS, VSIG4, MS4A4A, RNASE2, HPCAL4, GNG5, APOBEC3C, IQSEC3, HCK, CD37, NRGN, TYMP, VIM, CD44, NCKAP1L, PLEK, COL4A1, RAC2, SCRT1, GBP2, RTP5, LPAR5, TMEM130, UNC93B1, LTF, STEAP3, ADA2, CPLX1, CHI3L2, S100A10, ZDHHC22, TUBB6, SYT4, TNFRSF12A, SVOP, CACNG3, S1PR3, SNAP25, SYT13, LAPTM5, COL3A1, ANXA2, TMT1B, PTGS1, CPVL, GABRB3, BCL2A1, SEZ6L, CELF3, IFI6, C1orf162, HAVCR2, CACNG2, C1S, MS4A6A, CCL2, SYN2, EVI2B, CFI, TMEM176B, SNCG, CALY, HCLS1, SERPING1, HLA-DQA2, APLNR, ALOX5AP, RAB3A, FCGR3A, UNC13A, EMP3, COL1A1, CSF1R, CELF4, FCER1G, CD99, SOCS3, ISG15, ACTL6B, HLA-DPB1, CPNE5, NEFL, SPI1, CYTL1, FXYD5, PDPN, ATCAY, VSNL1, FGL2, INA, JPH3, TNC, WWTR1, NEFM, HLA-DRB1, VAMP8, IGFBP2, CD300A, GPSM3, MAOB, HLA-DQA1, TRIM67, ITGB4, STMN2, CA10, PCSK2, GBP3, TIMP1, PLSCR1, CHRM1, HLA-DMB, CABP1, HLA-DRA, FAM163B, LCP1, CD74, SPP1, ITGB2, FLNC, GDAP1L1, SERPINA1, S100A3, ALOX5, HPCA, GBP1, DDN, CHI3L1, OLR1, COL6A2, HLA-DMA, PLAU, SCN3B, APBB1IP, IL18, CTSC, SLC1A5, MMP14, FCGBP, FPR1, LY96, HLA-B, HRH3, L1CAM, RAB32, SULT4A1, CTSS, IFI44L, CD86, GABBR1, NRSN1, SLC15A3, SRGN, SHISAL1, SLC17A7, A2M, TMEM119, OLFML3, TAGLN3, SNAP91, MRC2, MS4A7, VCAM1, SLC11A1, CRTAC1, TMEM151B, IL13RA1, CD163, LAIR1, SYK, ARHGDIB, SYT1, GFAP, VSTM2A, CCR1, CHGB, KCNJ11, CAMK2A, CX3CR1, TNFRSF1B
